Source: Rummagene, which extracts columns of genes from supplementary tables. Genes are given as human symbols even where the study used another organism, and not in the table's order.

Genes (12): DLD, DLST, EGFR, GNAQ, IDH1, IDH2, NOTCH1, SDHA, SDHB, SDHC, SUCLA2, SUCLG2
Column: 41398_2024_3137_MOESM1_ESM.docx-1-Unnamed_1; 41398_2024_3137_MOESM1_ESM.docx-2-Target_name

Genes (10): DLD, EGFR, GAPDH, GNAQ, LDHA, NOTCH1, SDHB, SDHC, SUCLA2, SUCLG2
Column: 41398_2024_3137_MOESM1_ESM.docx-3-Target_name

Paper: PMC11603240
